Paper: PMC12390804 (part 1 of 2)
Gene lists read by software from the paper's tables and supplementary files (Rummagene). Names were converted to human gene symbols, whatever the organism studied; row order is not kept.

Column: DataSheet1.xlsx-S1-PECAM1
Genes (31): ACTA2, BMP2, CCR7, CD14, CD19, CD1C, CD27, CD3D, CD4, CD68, CD8A, CLEC9A, COL1A1, F13A1, FCGR3A, FCGR3B, FOXP3, GZMK, HBB, IL1B, IL6, LILRA4, MMP2, NCAM1, PPBP, RGS5, SDC1, TIMP1, TPSAB1, TREM2, VCAM1

Column: DataSheet1.xlsx-S1-VWF
Genes (31): APOE, CCL5, CD14, CD19, CD38, CLEC4C, COL3A1, CPA3, CSF3R, FCER1A, GZMB, HBA1, ICAM1, IL18, IL2RA, IL7R, LEF1, LYVE1, LYZ, MMP9, MS4A1, MS4A7, MYH11, MZB1, NKG7, PDGFRB, PF4, RUNX2, TIMP2, TNF, XCR1

Column: DataSheet1.xlsx-S1-CDH5
Genes (31): AIF1, BANK1, CADM1, CCR6, CD44, CLEC10A, COL1A1, CSPG4, CXCL1, DCN, GNLY, HBA2, IFITM3, IRF7, JCHAIN, KIT, KLRB1, LPL, MS4A1, PRF1, S100A8, S100A9, SELE, SELL, SPP1, TAGLN, TCL1A, TIGIT, TIMD4, TIMP3, TUBB1

Column: DataSheet1.xlsx-S1-CLDN5
Genes (29): ABCA1, AHSP, ALPL, BTLA, CD160, CD1E, CD38, CD69, CD83, CDKN1C, CNN1, CTLA4, CXCL2, CXCR5, FCGR3A, GP9, GZMH, HDC, LUM, LYZ, MRC1, NOTCH3, S100A8, S100A9, SERPINE1, TCF7, TLR7, VCAN, XBP1

Column: DataSheet1.xlsx-S1-CD34
Genes (31): BATF3, CA1, CCL3, CCR2, CD163, CD207, CD24, CD27, CD80, CX3CR1, CXCR2, DES, ELN, FABP4, GZMK, ICOSLG, IL10, IL21, ITGA2B, KIR2DL4, MRC1, MS4A2, MSX2, MYOCD, NCR1, PDGFRA, PLAU, PRDM1, PTGS2, TLR9, VEGFA

Column: DataSheet1.xlsx-S1-Unnamed_6
Genes (29): ANGPT2, BCL6, CCL4, CD36, CD38, CD86, ENPP1, FABP5, FAP, FCER1A, GNLY, GP1BA, IL3RA, IL7R, IRF4, IRF8, KCNJ8, KLRB1, KLRD1, LAG3, MMP8, MRC1, POSTN, SELL, SIGLEC10, SIRPA, SLC4A1, STAB1, TNFRSF13C

Column: DataSheet1.xlsx-S2-Gene; DataSheet1.xlsx-S2-Gene_1
Genes (19): ATF6, C1QA, CSF1R, CYBB, DDIT3, EIF2A, EIF2AK3, ERN1, GAPDH, GOLGA2, HMOX1, HSPA5, IL1B, LAMP1, LAMP2, LCP2, MT-ND1, TYROBP, XBP1

Column: DataSheet1.xlsx-S4-ABCC1
Genes (235): ACADSB, ACO1, ACSF2, ACSL1, ACSL4, ACVR1B, ADAM23, AEBP2, AGPAT3, AGPS, ALOX12, ALOX12B, ALOX15, ALOX15B, ALOX5, ALOXE3, AMN, ANO6, AQP3, AQP5, AQP8, ATF3, ATF4, ATG13, ATG16L1, ATG3, ATG4D, ATG5, ATG7, ATM, ATP5MC3, BACH1, BAP1, BECN1, BID, BRD7, BRPF1, CARS1, CCDC6, CD82, CDCA3, CDKN2A, CDO1, CFL1, CGAS, CHAC1, CHP1, CIRBP, CLTRN, COX4I2, CPEB1, CS, CTSB, CYB5R1, CYBB, CYGB, CYP4F8, DCAF7, DDR2, DLD, DNAJB6, DPEP1, DPP4, DUOX1, DUOX2, EGFR, EGLN2, EGR1, ELAVL1, ELOVL5, EMC2, EPAS1, FADS1, FADS2, FAR1, FBXW7, FLT3, FOXO4, G6PD, GABARAPL1, GABARAPL2, GJA1, GLS2, GOT1, GPAT4, GRIA3, GSK3B, GSTZ1, HDDC3, HIF1A, HILPDA, HMGB1, HMOX1, HRAS, IDH1, IDO1, IFNA1, IFNA10, IFNA13, IFNA14, IFNA16, IFNA17, IFNA2, IFNA21, IFNA4, IFNA5, IFNA6, IFNA7, IFNA8, IFNG, IL1B, IL6, INTS2, IREB2, KDM5A, KDM5C, KDM6B, KEAP1, KLF2, KMT2D, KRAS, LCE2C, LGMN, LIFR, LIG3, LONP1, LPCAT3, LPIN1, LYRM1, MAP1LC3A, MAP3K11, MAP3K14, MAPK1, MAPK14, MAPK3, MAPK8, MAPK9, MDM2, MDM4, METTL14, MFN2, MIB1, MIB2, MICU1, MIOX, MLLT1, MMD, MTCH1, MTDH, MYB, MYCN, NCOA4, NDRG1, NOX1, NOX3, NOX4, NOX5, NR1D1, NR1D2, NRAS, OSBPL9, PANX1, PAQR3, PEBP1, PEX10, PEX12, PEX2, PEX3, PEX6, PGD, PGRMC1, PHF21A, PHKG2, PIEZO1, PIK3CA, POM121L12, POR, PPARG, PRKAA1, PRKAA2, PRKCA, PTEN, PTPN6, QSOX1, RPL8, SAT1, SCP2, SELENOI, SIRT1, SIRT3, SLC11A2, SLC1A5, SLC25A28, SLC38A1, SLC39A14, SLC39A7, SLC7A11, SMAD7, SMG9, SMPD1, SNCA, SNX4, SNX5, SOCS1, STING1, TAFAZZIN, TBK1, TF, TFR2, TFRC, TGFB1, TGFBR1, TIMM9, TIMP1, TLR4, TNFAIP3, TOR2A, TP53, TRIM21, TRIM26, TRIM46, TSC1, TTPA, ULK1, ULK2, USP11, USP7, VDAC2, WIPI1, WIPI2, WWTR1, YAP1, YTHDC2, YY1AP1, ZEB1

Column: DataSheet1.xlsx-S4-ABCC5
Genes (195): ABHD12, ACOT1, ACSL3, ADAMTS13, ADIPOQ, AHCY, AIFM2, AKR1C1, AKR1C2, AKR1C3, AKT1S1, ALDH3A2, AR, ARF6, ASAH2, ATF2, ATF4, BCAT2, BEX1, BMAL1, BRD2, BRD3, BRD4, BRDT, CA9, CAMKK2, CAV1, CBS, CD44, CDC25A, CDH1, CDKN1A, CHMP1A, CHMP5, CHMP6, CISD1, CISD2, CISD3, COPZ1, CP, CREB1, CREB3, CREB5, DAZAP1, DECR1, DHODH, ECH1, ENO3, ENPP2, ETV4, EZH2, FABP4, FADS2, FANCD2, FGF21, FH, FNDC5, FTH1, FTL, FTMT, FURIN, FXN, FZD7, G6PD, GALNT14, GCH1, GCLC, GDF15, GLRX5, GOT1, GPX4, GSTM1, HCAR1, HELLS, HIF1A, HMOX1, HSF1, HSPA5, HSPB1, IDH2, IL6, ISCU, JUN, KDM3B, KDM4A, KIF20A, KLHDC3, LAMP2, LCN2, MAPKAP1, MARCHF5, MEF2C, MGST1, MLST8, MPC1, MS4A15, MT1G, MTF1, MTOR, MUC1, NCOA3, NEDD4, NEDD4L, NF2, NFE2L2, NFS1, NOS2, NQO1, NR4A1, NR5A2, NT5DC2, NUPR1, OTUB1, P4HB, PANX2, PARK7, PARP1, PARP10, PARP11, PARP12, PARP14, PARP15, PARP16, PARP2, PARP3, PARP4, PARP6, PARP8, PARP9, PDK4, PDSS2, PEDS1, PIK3CA, PIR, PLA2G6, PLIN2, PML, PPARA, PPARD, PPP1R13L, PRDX1, PRDX6, PRKAA2, PROK2, PROM2, PRR5, PTPN18, RARRES2, RB1, RBMS1, RELA, RICTOR, RPTOR, RRM2, SCD, SENP1, SESN2, SIAH2, SIRT1, SIRT2, SIRT3, SIRT6, SLC16A1, SLC3A2, SLC40A1, SLC7A11, SMPD1, SOX2, SQSTM1, SRC, SREBF1, SREBF2, SRSF9, STAT3, STK11, SUV39H1, TERT, TF, TFAM, TFAP2A, TFRC, TMBIM4, TMSB4X, TMSB4Y, TP53, TP63, TRIB2, TXN, TYRO3, USP11, USP35, VCP, VDAC2, VDR, ZFP36

Column: DataSheet1.xlsx-S4-CHAC1
Genes (8): FTH1, GPX4, HSPB1, NFE2L2, PTGS2, SLC40A1, TF, TFRC

Column: DataSheet1.xlsx-S4-ABCC1_1
Genes (414): ABCC5, ABHD12, ACADSB, ACO1, ACOT1, ACSF2, ACSL1, ACSL3, ACSL4, ACVR1B, ADAM23, ADAMTS13, ADIPOQ, AEBP2, AGPAT3, AGPS, AHCY, AIFM2, AKR1C1, AKR1C2, AKR1C3, AKT1S1, ALDH3A2, ALOX12, ALOX12B, ALOX15, ALOX15B, ALOX5, ALOXE3, AMN, ANO6, AQP3, AQP5, AQP8, AR, ARF6, ASAH2, ATF2, ATF3, ATF4, ATG13, ATG16L1, ATG3, ATG4D, ATG5, ATG7, ATM, ATP5MC3, BACH1, BAP1, BCAT2, BECN1, BEX1, BID, BMAL1, BRD2, BRD3, BRD4, BRD7, BRDT, BRPF1, CA9, CAMKK2, CARS1, CAV1, CBS, CCDC6, CD44, CD82, CDC25A, CDCA3, CDH1, CDKN1A, CDKN2A, CDO1, CFL1, CGAS, CHAC1, CHMP1A, CHMP5, CHMP6, CHP1, CIRBP, CISD1, CISD2, CISD3, CLTRN, COPZ1, COX4I2, CP, CPEB1, CREB1, CREB3, CREB5, CS, CTSB, CYB5R1, CYBB, CYGB, CYP4F8, DAZAP1, DCAF7, DDR2, DECR1, DHODH, DLD, DNAJB6, DPEP1, DPP4, DUOX1, DUOX2, ECH1, EGFR, EGLN2, EGR1, ELAVL1, ELOVL5, EMC2, ENO3, ENPP2, EPAS1, ETV4, EZH2, FABP4, FADS1, FADS2, FANCD2, FAR1, FBXW7, FGF21, FH, FLT3, FNDC5, FOXO4, FTH1, FTL, FTMT, FURIN, FXN, FZD7, G6PD, GABARAPL1, GABARAPL2, GALNT14, GCH1, GCLC, GDF15, GJA1, GLRX5, GLS2, GOT1, GPAT4, GPX4, GRIA3, GSK3B, GSTM1, GSTZ1, HCAR1, HDDC3, HELLS, HIF1A, HILPDA, HMGB1, HMOX1, HRAS, HSF1, HSPA5, HSPB1, IDH1, IDH2, IDO1, IFNA1, IFNA10, IFNA13, IFNA14, IFNA16, IFNA17, IFNA2, IFNA21, IFNA4, IFNA5, IFNA6, IFNA7, IFNA8, IFNG, IL1B, IL6, INTS2, IREB2, ISCU, JUN, KDM3B, KDM4A, KDM5A, KDM5C, KDM6B, KEAP1, KIF20A, KLF2, KLHDC3, KMT2D, KRAS, LAMP2, LCE2C, LCN2, LGMN, LIFR, LIG3, LONP1, LPCAT3, LPIN1, LYRM1, MAP1LC3A, MAP3K11, MAP3K14, MAPK1, MAPK14, MAPK3, MAPK8, MAPK9, MAPKAP1, MARCHF5, MDM2, MDM4, MEF2C, METTL14, MFN2, MGST1, MIB1, MIB2, MICU1, MIOX, MLLT1, MLST8, MMD, MPC1, MS4A15, MT1G, MTCH1, MTDH, MTF1, MTOR, MUC1, MYB, MYCN, NCOA3, NCOA4, NDRG1, NEDD4, NEDD4L, NF2, NFE2L2, NFS1, NOS2, NOX1, NOX3, NOX4, NOX5, NQO1, NR1D1, NR1D2, NR4A1, NR5A2, NRAS, NT5DC2, NUPR1, OSBPL9, OTUB1, P4HB, PANX1, PANX2, PAQR3, PARK7, PARP1, PARP10, PARP11, PARP12, PARP14, PARP15, PARP16, PARP2, PARP3, PARP4, PARP6, PARP8, PARP9, PDK4, PDSS2, PEBP1, PEDS1, PEX10, PEX12, PEX2, PEX3, PEX6, PGD, PGRMC1, PHF21A, PHKG2, PIEZO1, PIK3CA, PIR, PLA2G6, PLIN2, PML, POM121L12, POR, PPARA, PPARD, PPARG, PPP1R13L, PRDX1, PRDX6, PRKAA1, PRKAA2, PRKCA, PROK2, PROM2, PRR5, PTEN, PTGS2, PTPN18, PTPN6, QSOX1, RARRES2, RB1, RBMS1, RELA, RICTOR, RPL8, RPTOR, RRM2, SAT1, SCD, SCP2, SELENOI, SENP1, SESN2, SIAH2, SIRT1, SIRT2, SIRT3, SIRT6, SLC11A2, SLC16A1, SLC1A5, SLC25A28, SLC38A1, SLC39A14, SLC39A7, SLC3A2, SLC40A1, SLC7A11, SMAD7, SMG9, SMPD1, SNCA, SNX4, SNX5, SOCS1, SOX2, SQSTM1, SRC, SREBF1, SREBF2, SRSF9, STAT3, STING1, STK11, SUV39H1, TAFAZZIN, TBK1, TERT, TF, TFAM, TFAP2A, TFR2, TFRC, TGFB1, TGFBR1, TIMM9, TIMP1, TLR4, TMBIM4, TMSB4X, TMSB4Y, TNFAIP3, TOR2A, TP53, TP63, TRIB2, TRIM21, TRIM26, TRIM46, TSC1, TTPA, TXN, TYRO3, ULK1, ULK2, USP11, USP35, USP7, VCP, VDAC2, VDR, WIPI1, WIPI2, WWTR1, YAP1, YTHDC2, YY1AP1, ZEB1, ZFP36

Column: DataSheet1.xlsx-S5-Gene
Genes (470): ABCA1, ABHD5, ACAA1, ACAA2, ACACA, ACACB, ACADL, ACADM, ACADS, ACADSB, ACADVL, ACAT1, ACAT2, ACER2, ACER3, ACHE, ACOT1, ACOT2, ACOT4, ACOT7, ACOT8, ACOX1, ACOX2, ACOX3, ACSBG1, ACSBG2, ACSL1, ACSL3, ACSL4, ACSL5, ACSL6, ADCY1, ADCY2, ADCY3, ADCY4, ADCY5, ADCY6, ADCY7, ADCY8, ADCY9, ADH1B, ADH1C, ADH5, ADIPOR1, ADIPOR2, ADORA1, ADPRM, ADRB1, ADRB2, AGK, AGPAT1, AGPAT2, AGPAT3, AGPAT4, AGPAT5, AGPS, AGRP, AKR1A1, AKR1B1, AKR1B10, AKR1C1, AKR1C2, AKR1C3, AKR1D1, AKT1, AKT2, AKT3, ALDH1B1, ALDH2, ALDH3A2, ALDH7A1, ALDH9A1, ALOX12, ALOX12B, ALOX15, ALOX15B, ALOX5, AMACR, ANGPTL4, APOA1, APOA2, APOA4, APOC1, APOC2, APOC3, APOE, APOH, ARSA, ASAH1, B4GALT6, BAAT, BDH1, BDH2, CAMKK2, CBR1, CBR3, CD36, CDIPT, CDS1, CDS2, CEL, CEPT1, CERK, CERS1, CERS2, CERS3, CERS4, CERS5, CERS6, CETP, CGA, CH25H, CHAT, CHKA, CHKB, CHPT1, CHUK, COMT, CPT1A, CPT1B, CPT1C, CPT2, CRLS1, CYP11A1, CYP17A1, CYP19A1, CYP1A1, CYP1B1, CYP21A2, CYP24A1, CYP27A1, CYP27B1, CYP2C8, CYP2E1, CYP2J2, CYP2R1, CYP2U1, CYP39A1, CYP3A4, CYP3A5, CYP46A1, CYP4F2, CYP4F3, CYP51A1, CYP7B1, DBI, DEGS1, DEGS2, DGAT1, DGAT2, DGKA, DGKB, DGKD, DGKE, DGKG, DGKH, DGKI, DGKK, DGKQ, DGKZ, DHCR24, DHCR7, EBP, ECHS1, ECI1, ECI2, EHHADH, ELOVL1, ELOVL2, ELOVL3, ELOVL4, ELOVL5, ELOVL6, ELOVL7, ENPP2, ENPP6, EPHX2, ETNK1, ETNK2, ETNPPL, FABP1, FABP3, FABP4, FABP5, FABP6, FABP7, FADS1, FADS2, FASN, FDFT1, G6PC2, G6PC3, GAL3ST1, GALC, GBA1, GBA2, GCDH, GDPD1, GDPD3, GGT1, GGT5, GK, GLA, GLB1, GLYCTK, GNAI1, GNAI2, GNAI3, GNAS, GNPAT, GOT2, GPAM, GPAT2, GPAT3, GPAT4, GPCPD1, GPD1, GPD1L, GPD2, GPX1, GPX2, GPX3, GPX7, GPX8, HACD1, HACD2, HACD3, HACD4, HADH, HADHA, HADHB, HMGCL, HMGCLL1, HMGCS1, HMGCS2, HPGDS, HSD11B1, HSD11B2, HSD17B1, HSD17B12, HSD17B3, HSD17B4, HSD17B6, HSD17B7, HSD17B8, HSD3B7, IKBKB, IKBKG, ILK, INS, INSR, IRS1, IRS2, IRS4, JAK2, JMJD7-PLA2G4B, KDSR, LCAT, LCLAT1, LDLR, LDLRAP1, LEPR, LIPA, LIPC, LIPE, LIPF, LIPG, LPCAT1, LPCAT2, LPCAT3, LPCAT4, LPGAT1, LPIN1, LPIN2, LPIN3, LPL, LRP1, LRP2, LRPAP1, LRTOMT, LSS, LTA4H, LYPLA1, LYPLA2, MAPK10, MAPK8, MAPK9, MBOAT1, MBOAT2, MBOAT7, MCAT, ME1, MECR, MGLL, MMP1, MSMO1, MTOR, MTTP, MYLIP, NCEH1, NEU1, NEU3, NEU4, NFKB1, NFKBIA, NFKBIB, NFKBIE, NPC1, NPC2, NPR1, NPY, NPY1R, NR1H3, NSDHL, OLAH, OLR1, OSBPL5, OXCT1, OXSM, PAFAH1B1, PAFAH1B2, PAFAH1B3, PAFAH2, PCK1, PCK2, PCYT1A, PCYT1B, PCYT2, PDE3B, PDPK1, PECR, PEMT, PGS1, PHOSPHO1, PIK3CA, PIK3CB, PIK3CD, PIK3R1, PIK3R2, PIK3R3, PISD, PLA2G12A, PLA2G15, PLA2G1B, PLA2G2A, PLA2G2D, PLA2G4A, PLA2G4B, PLA2G4C, PLA2G5, PLA2G6, PLA2G7, PLB1, PLD1, PLD2, PLD3, PLD4, PLIN1, PLIN2, PLIN4, PLIN5, PLPP1, PLPP2, PLPP3, PLPP4, PLPP5, PLTP, PNPLA2, PNPLA3, PNPLA6, PNPLA7, POMC, PPARA, PPARD, PPARG, PPARGC1A, PPT1, PPT2, PRKAA1, PRKAA2, PRKAB1, PRKAB2, PRKACA, PRKACB, PRKAG1, PRKAG2, PRKCQ, PRKG1, PRKG2, PTDSS1, PTDSS2, PTGDS, PTGER3, PTGES, PTGES2, PTGES3, PTGIS, PTGS1, PTGS2, PTPN11, RELA, RXRA, RXRB, RXRG, SC5D, SCARB1, SCD, SCD5, SCP2, SELENOI, SGMS1, SGMS2, SGPL1, SGPP1, SGPP2, SLC27A1, SLC27A2, SLC27A4, SLC27A5, SLC27A6, SLC2A1, SLC2A4, SMPD1, SMPD2, SMPD3, SMPD4, SOAT1, SOCS3, SORBS1, SORT1, SPHK1, SPHK2, SPTLC1, SPTLC2, SPTLC3, SQLE, SRD5A1, SRD5A2, SRD5A3, STAR, STARD3, STAT3, STK11, STS, SULT1E1, SULT2B1, TBXAS1, TECR, THEM4, THEM5, TKFC, TM7SF2, TMEM86B, TNF, TNFRSF1A, TNFRSF1B, TRADD, TRAF2, TSHR, TSPO, UBC, UGCG, UGT2B17, UGT2B7, UGT8, VAPA, VAPB, VDAC1, VDAC2, VDAC3

Column: DataSheet1.xlsx-S6-AASS
Genes (1305): ABCA7, ABCB5, ABCC3, ABCC5, ABHD15, ABHD3, ABHD6, ABI3, ABRACL, ACADL, ACAP1, ACOT13, ACP5, ACRBP, ACSF2, ADA2, ADAM10, ADAM8, ADAMTS1, ADAMTS14, ADAP1, ADAP2, ADCY7, ADGRA3, ADGRE2, ADH5, ADORA2B, ADORA3, ADPGK, ADPRH, ADRA2C, AEBP2, AFDN, AFF3, AGAP3, AGPAT2, AGPAT3, AIF1, AIM2, AKAP1, AKAP12, AKT3, AKTIP, ALDH1B1, ALOX5, AMDHD2, ANGEL1, ANGPTL1, ANKDD1A, ANPEP, AOAH, AP1B1, AP1G2, AP1S1, AP2S1, APBB1IP, APBB2, APEX2, APOBEC3C, APOBEC3G, APOBR, APOC1, APOE, AQP9, AR, ARHGAP22, ARHGAP25, ARHGAP27, ARHGAP30, ARHGAP45, ARHGAP5, ARHGAP9, ARHGDIB, ARHGEF9, ARID3A, ARL1, ARL11, ARL4C, ARMC7, ARPC3, ARRB1, ARRB2, ARRDC1, ASAH1, ASCL2, ASF1B, ASGR1, ASGR2, ASIC4, ASPHD1, ATF5, ATG7, ATL1, ATP11A, ATP1A2, ATP6AP1, ATP6V0B, ATP6V0C, ATP6V0D1, ATP6V0D2, ATP6V1A, ATP6V1B2, ATP6V1C1, ATP6V1F, ATP8B1, ATP8B4, ATP9A, ATRN, AURKA, B2M, B3GALNT2, B3GNT8, B9D2, BAG2, BARD1, BATF, BAX, BCAM, BCAP31, BCAT1, BCKDHB, BEND7, BHMT2, BID, BIN2, BLM, BLNK, BLTP3A, BMP2K, BMPR1A, BORA, BRI3, BRI3BP, BTC, BTK, BUB1, BUB1B, C11orf96, C16orf54, C19orf38, C1QA, C1QB, C1QC, C1orf162, C2, C2CD2L, C3AR1, C3orf62, C3orf70, C5orf24, CA2, CAB39L, CACNA2D4, CACNB1, CACNB2, CALD1, CALM1, CAMK2G, CAMSAP2, CAND2, CAP2, CAPG, CARD16, CARD8, CARD9, CASP1, CASP8, CASZ1, CATSPER1, CAV2, CCDC106, CCDC107, CCDC136, CCDC6, CCDC88B, CCL18, CCL3, CCL3L3, CCL4, CCL5, CCNB2, CCR1, CCR2, CCR5, CCRL2, CD14, CD163L1, CD180, CD2, CD28, CD300A, CD300C, CD300LF, CD33, CD36, CD37, CD3D, CD4, CD40LG, CD5, CD52, CD53, CD6, CD68, CD74, CD80, CD84, CD96, CDC37L1, CDC73, CDCA8, CDKL5, CDT1, CEACAM21, CEBPA, CEBPE, CENPE, CENPM, CEP55, CEP70, CFAP97, CFL2, CHCHD10, CHI3L1, CHKA, CIAO2A, CIDEB, CIITA, CKLF, CKMT2, CLCN7, CLDN23, CLDN7, CLEC4A, CLEC7A, CLIC4, CLN6, CMTM3, CMTM7, CNDP2, CNIH3, CNOT12, CNPY3, CNTN4, COBLL1, COLGALT1, COMMD9, CORO1A, CORO2A, CORO7, COTL1, COX7A1, COXFA4, COXFA4L3, CPED1, CPT1B, CPT2, CPVL, CREG1, CRTAM, CRYAB, CSDC2, CSF1R, CSF3R, CSK, CSRP2, CSTB, CTF1, CTNNAL1, CTSA, CTSB, CTSD, CTSH, CTSS, CTSZ, CXCL16, CXCR3, CXorf65, CYB561A3, CYB561D2, CYBA, CYBB, CYP27A1, CYP2S1, CYRIB, CYTH4, DAAM2, DAB2, DACT3, DAGLA, DAGLB, DAPK3, DAPP1, DBN1, DBNDD2, DCANP1, DCSTAMP, DCUN1D4, DDR2, DDX28, DDX60L, DEF6, DENND1C, DENND2D, DENND4B, DEPDC7, DES, DGKZ, DHRS9, DIP2C, DIXDC1, DLEC1, DLG3, DLG5, DMD, DNAAF11, DNAJB5, DNAJC21, DNMT1, DOCK2, DOCK4, DOCK8, DOK1, DOK3, DOK6, DOP1B, DPEP2, DPP4, DPP7, DPY19L2, DRAM1, DRAM2, DSC2, DTX3L, DYNC1LI2, EDEM2, EFHD2, EFTUD2, EGFR, EMILIN2, ENAH, EPB41L5, EPHB2, ESD, ETNK2, EVA1C, EVI2B, F11R, F8A1, FABP5, FAM110A, FAM149A, FAM20A, FAM20B, FAM78A, FAR2, FASLG, FASTKD1, FAXC, FBP1, FBXL16, FBXO41, FBXW4, FCER1G, FCGR2A, FCGR2C, FCGR3A, FCGRT, FCHO1, FERMT2, FERMT3, FGD2, FGD3, FGF13, FGR, FHAD1, FILIP1, FKBP15, FLI1, FLNC, FMNL1, FOLR2, FOXC1, FOXN3, FRK, FRMD4B, FRY, FTH1, FTL, FUCA1, FUCA2, FUT4, FXYD1, FYB1, FYCO1, GAA, GAB1, GAB3, GADD45A, GAL3ST4, GALC, GALNS, GALNT17, GALNT6, GAREM1, GARIN5A, GARNL3, GAS2L3, GBA1, GBP5, GCNT1, GCSH, GEMIN7, GGA1, GGA2, GGTLC1, GIMAP2, GINS1, GKAP1, GLA, GLB1, GLMP, GM2A, GMFG, GMIP, GNAI2, GNAZ, GNG12, GNG8, GNGT2, GNL1, GNPTAB, GNPTG, GNS, GPD1L, GPNMB, GPR132, GPR137B, GPR160, GPR18, GPR34, GPR65, GPRASP2, GPRIN3, GPSM3, GPX1, GRAMD4, GRB2, GREB1L, GRIN3B, GRK2, GRK3, GSAP, GSS, GTSE1, GUCA2B, GULP1, GUSB, GZMA, H2AJ, H3-3B, HABP4, HACD1, HADH, HAVCR2, HCAR3, HCK, HCLS1, HCST, HDAC10, HDGFL3, HDX, HENMT1, HES4, HEXA, HEXB, HEXIM1, HJURP, HK3, HLA-DMA, HLA-DMB, HLA-DPA1, HLA-DPB1, HLA-DQA1, HLA-DQB1, HLA-DQB2, HLA-DRA, HLA-DRB1, HLA-DRB4, HLA-E, HLA-G, HNRNPA0, HPCAL1, HPSE2, HRC, HRK, HS3ST1, HS3ST2, HSPA12A, HSPB2, HSPB8, HVCN1, ICOSLG, IDH1, IFI30, IFNAR1, IFT54, IGF2BP3, IGF2R, IGFBPL1, IGFLR1, IGSF6, IKZF1, IL10RA, IL10RB, IL16, IL17B, IL17RA, IL18, IL1RN, IL21R, IL2RB, IL2RG, IL4I1, IL6ST, ILK, IMMP2L, INPP5A, INPP5D, INSL3, IPO5, IQCJ-SCHIP1, IQGAP3, IRAG1, IRAG2, IRF8, ISCA2, ITGA4, ITGAL, ITGAM, ITGAX, ITGB7, ITPR1, JAKMIP2, JAM3, JAML, JPH2, JPT1, KCMF1, KCNA3, KCNA5, KCNAB1, KCNAB2, KCNE3, KCNIP3, KCNJ5, KCNK13, KCNMA1, KCNMB1, KCNN4, KCNQ1, KCTD3, KCTD9, KHDRBS3, KIAA0930, KLF12, KLHDC7B, KLHL23, KLHL6, KLK1, KLRG1, KMO, KPNA2, KTN1, LAIR1, LAMP1, LAMP3, LAP3, LAPTM5, LARGE1, LARP1B, LARP6, LAT2, LCK, LCP2, LDB3, LDHB, LDOC1, LGALS3, LGALS9, LGALS9C, LGALSL, LGMN, LHFPL2, LILRA2, LILRA3, LILRA4, LILRA6, LILRB1, LILRB2, LILRB3, LILRB4, LIMCH1, LIMK1, LIMS2, LIPA, LMNTD2, LMOD1, LONRF2, LPAR5, LPCAT2, LPP, LPXN, LRCH2, LRP6, LRRC49, LRRC8A, LRRC8D, LRRK1, LSP1, LST1, LTB, LURAP1L, LY86, LY96, LYL1, LYN, LYPLA2, M6PR, MACROH2A1, MAD1L1, MAF, MAFB, MAGI2, MAGI3, MAN2B1, MANBA, MANBAL, MAP1B, MAP2, MAP3K1, MAP3K14, MAP4K1, MAP7D3, MAP9, MAPK13, MAPKAPK3, MARCHF9, MARCKS, MARK1, MATK, MCM5, MCOLN1, MEGF10, MEI1, METTL24, MFNG, MFSD1, MGAT4A, MGME1, MIB1, MICB, MICU3, MID2, MILR1, MIOS, MIPOL1, MIS18BP1, MKNK1, MMD, MMP12, MMP7, MMP9, MN1, MNAT1, MNDA, MOB3A, MORC4, MPDU1, MPDZ, MPEG1, MPP1, MPP2, MPP7, MPRIP, MREG, MRPL33, MS4A14, MS4A4A, MS4A4E, MS4A6A, MS4A7, MSH5, MSR1, MSRB3, MTARC2, MTFR2, MTMR14, MTSS1, MTURN, MXRA7, MYBPC3, MYCL, MYD88, MYEF2, MYL2, MYL6, MYL9, MYLK, MYO1F, MYO1G, MYO5A, MYO7A, MYOC, MYOCD, MYOM1, NABP1, NACAD, NAGA, NAGK, NAGPA, NAIP, NAP1L3, NAP1L5, NAPSA, NBEA, NBEAL1, NCEH1, NCF1, NCF2, NCF4, NCKAP1, NCKAP1L, NCS1, NCSTN, NDUFAF2, NECAP2, NECTIN3, NECTIN4, NET1, NEURL3, NEXN, NFAM1, NFE2L3, NFIA, NFIB, NFIX, NFKBIE, NFYB, NIBAN1, NICOL1, NIPAL3, NIPSNAP3B, NLGN1, NLN, NLRC4, NLRP12, NME8, NOD2, NPC2, NPL, NPNT, NPR3, NRIP3, NRP2, NRROS, NSRP1, NT5DC3, NTF3, NUDT1, NUP210, NUP62, NUSAP1, NXF3, NXPH3, OAS1, OAZ1, OGFRL1, OPLAH, OSBPL3, OSCAR, OSTF1, OTUD7B, OTULINL, OXCT1, P2RX4, P2RX7, P2RY13, PACC1, PACSIN3, PAG1, PALLD, PAM, PAQR4, PAQR5, PARD3, PARM1, PARP12, PARP15, PARVA, PARVG, PATL2, PAWR, PBX1, PBX4, PC, PCBP4, PCDH20, PCNA, PCP2, PDE4D, PDE6G, PDE7A, PDK3, PDLIM5, PDS5B, PERP, PFKFB4, PFKM, PGBD5, PGD, PGM5, PGR, PGRMC1, PHAF1, PHGDH, PI4K2A, PIF1, PIK3AP1, PIK3CD, PIK3CG, PIK3R6, PILRA, PITPNB, PJA2, PKIG, PKM, PLA2G15, PLA2G7, PLBD1, PLCB2, PLCB4, PLCG2, PLD3, PLEK2, PLEKHB2, PLEKHO2, PLN, PLPP4, PLS3, PLSCR4, PLTP, PLXNB1, PLXNC1, PLXND1, PM20D2, PMFBP1, PNMT, PNPLA6, PNPO, POLD1, POPDC1, PPARGC1B, PPFIBP2, PPIF, PPM1B, PPP1CA, PPP1R12A, PPP1R12B, PPP1R14A, PPP1R3B, PPP1R9A, PPP1R9B, PPP2R2B, PPT1, PRAG1, PRDM16, PRDM5, PREX1, PRICKLE2, PRKAA2, PRKCD, PRKD1, PRKG1, PRKRA, PRKX, PRPF40B, PRR11, PRR5, PRR5L, PRUNE2, PRXL2B, PSAP, PSD4, PSEN2, PSIP1, PSMB10, PSTPIP1, PTAFR, PTBP2, PTCRA, PTGS1, PTK2B, PTPN18, PTPN22, PTPN6, PTPN7, PTPRC, PTPRCAP, PTPRE, PTPRG, PTPRJ, PVRIG, PWWP2B, PYCARD, PYDC1, PYGM, PYGO1, QPCT, QTGAL, RAB21, RAB23, RAB35, RAB42, RAB7B, RAB8A, RAB9B, RAC2, RAD51AP1, RAI2, RALA, RAMP1, RAP2B, RASAL3, RASGRP2, RASGRP3, RASGRP4, RASL10A, RASL12, RASSF2, RASSF3, RASSF4, RASSF7, RASSF8, RBFOX2, RBM27, RBM47, RBMS3, RBPMS, RBPMS2, RCAN3, RCC2, RCSD1, REEP1, REEP3, REEP4, REEP5, RELL2, RGS10, RGS14, RGS19, RGS5, RHBDF2, RHEBL1, RHOB, RHOG, RIMBP3, RIMKLB, RIN3, RINL, RIPK3, RMI1, RNASE1, RNASE6, RNASEH2A, RNASET2, RNF11, RNF130, RNF135, RNF149, RNF180, RNF44, RNFT1, RNPEP, ROCK1, ROCK2, ROR1, RPGRIP1, RPRD1A, RPS6KA1, RRAS2, RTL8B, RUBCNL, RUNX3, RYR2, RYR3, S100A10, S100Z, S1PR3, SACK1H, SAMD3, SAMD9L, SAP25, SAPCD1, SAPCD2, SASH3, SBDS, SBSPON, SCAMP2, SCARB1, SCHIP1, SCIN, SCMH1, SCO2, SCRG1, SDSL, SECTM1, SEL1L3, SELENOM, SELENOW, SELPLG, SEMA4D, SEPHS2, SEPTIN1, SEPTIN10, SERPINA1, SESTD1, SETDB2, SEZ6L2, SGCA, SGCB, SGCE, SGK1, SGPL1, SH2B3, SH2D3A, SH3BGR, SH3BP2, SH3D19, SH3KBP1, SH3RF1, SHROOM3, SIDT1, SIGLEC1, SIGLEC14, SIGLEC9, SIPA1, SIRPA, SIRPB2, SIRPG, SIRT7, SIT1, SIVA1, SKAP1, SLA, SLAMF6, SLAMF7, SLAMF8, SLC12A9, SLC15A3, SLC16A5, SLC18B1, SLC20A2, SLC25A19, SLC25A23, SLC25A4, SLC26A11, SLC28A3, SLC29A3, SLC2A6, SLC2A9, SLC31A2, SLC36A1, SLC37A2, SLC37A4, SLC38A12, SLC38A6, SLC38A7, SLC38A9, SLC39A11, SLC43A2, SLC46A1, SLC49A3, SLC49A4, SLC4A11, SLC61A1, SLC67A1, SLC68A1, SLC6A12, SLC6A6, SLC7A7, SLC8B1, SLCO2B1, SLFN11, SLMAP, SMAD9, SMAP2, SMARCA1, SMCO4, SMIM10, SMIM29, SMTN, SNAI3, SNTA1, SNX10, SNX20, SOBP, SORBS1, SOWAHD, SP140, SPAG16, SPARCL1, SPART, SPEG, SPG11, SPI1, SPINT1, SPN, SPOPL, SPP1, SPRING1, SPTBN1, SRGAP2, SRMS, SRPK3, ST14, ST3GAL6, ST6GALNAC6, STAC3, STAG3, STARD3, STARD5, STAT5A, STBD1, STK10, STK17B, STK39, STRA6, STRN3, STXBP2, STYXL1, SUB1, SUSD1, SVIL, SYDE2, SYK, SYNM, SYNPO, SYNPO2, SYPL2, SYTL1, TACC2, TACC3, TAF9B, TAGAP, TAGLN, TALDO1, TANC1, TARBP2, TASP1, TBC1D10C, TBC1D2, TBC1D9, TBL1X, TBXA2R, TCEA3, TCEAL7, TCIRG1, TCN2, TDP1, TEAD3, TENT2, TES, TFCP2L1, TFEC, THRA, TIAM1, TIFAB, TIMELESS, TIPE2, TLCD4, TLCD5, TLR1, TLR2, TLR4, TLR5, TLR7, TM2D2, TM4SF19, TM6SF1, TMBIM6, TMC6, TMC8, TMEM102, TMEM106A, TMEM176A, TMEM176B, TMEM237, TMEM25, TMEM26, TMEM268, TMEM35A, TMEM37, TMEM47, TMEM51, TMEM79, TMEM86A, TMEM9B, TMOD1, TMSB10, TMSB15A, TMSB15B, TNF, TNFRSF21, TNFSF13B, TNFSF15, TNNC2, TNNI2, TNNT3, TNS1, TOM1, TOR4A, TPM1, TPM2, TPM3, TPP1, TPRA1, TPST2, TRAF3, TRAF3IP3, TREM1, TREM2, TREML1, TRERF1, TRIM14, TRIM34, TRPC1, TRPM2, TRPV2, TRPV4, TSPAN14, TSPAN2, TSPAN33, TSPAN4, TSPO, TSPYL1, TSPYL2, TTC7A, TTLL11, TTLL7, TTYH3, TWF2, TXNDC15, TYROBP, UAP1L1, UBA2, UBALD2, UBASH3A, UBXN11, UCP2, UNC13D, UNC93B1, USF2, VAC14, VAMP8, VAPA, VASN, VAV1, VAV3, VENTX, VGLL3, VIPR2, VLDLR, VMO1, VNN1, VOPP1, WAS, WASF3, WASL, WDFY4, WDR11, WDR81, WDR91, WFDC3, WFS1, WIPF1, YAF2, YAP1, ZBP1, ZBTB47, ZC3H12B, ZDHHC12, ZDHHC24, ZDHHC7, ZEB1, ZFAND1, ZFPM2, ZGLP1, ZNF148, ZNF385A, ZNF671, ZNF704, ZNF706, ZNF853, ZWINT
